Paper: PMC13329211
Gene lists read by software from the paper's tables and supplementary files (Rummagene). Names were converted to human gene symbols, whatever the organism studied; row order is not kept.

Column: WRR-34-0-s002.xlsx-Significant_Gene_Table-gene_symbol
Genes (744): A4GALT ABCA1 ABCA6 ABHD15 ACACA ACADSB ACAN ACKR1 ACLY ACSL1 ACSL3 ACSS1 ACSS2 ADAM19 ADAM7 ADAMDEC1 ADAMTS12 ADAMTS6 ADAMTSL5 ADCY10 ADCYAP1R1 ADGRA1 ADGRA3 ADGRF5 ADGRG2 ADGRL3 ADORA1 ADORA2A ADRA2A ADRB1 ADSS1 AFF2 AGAP2 AGPAT3 AHCY AK1 AK4 AKAP5 AKR1E2 ALDH1A2 ALDH1L1 ALDH7A1 ALDOC AMER1 AMIGO2 ANGPT4 ANGPTL4 ANKH ANKRD31 ANKS6 ANO3 ANTXR1 APLN AQP5 ARHGAP18 ARHGAP28 ARHGAP31 ARHGEF10L ARHGEF19 ARID1B ARRDC3 ARTN ARVCF ASPNAT ATP6V0A4 ATP6V0D2 B2M B3GALNT1 B3GALT1 BCAS1 BDH1 BHLHA15 BOC BRINP1 BST2 BTNL9 C1QA C1QTNF2 CA11 CACNA1E CACNG7 CALML4 CAMK1G CAPRIN2 CARD6 CARHSP1 CASQ2 CATSPER1 CBFA2T2 CCDC141 CCDC159 CCDC63 CCL3L1 CCN4 CCN5 CCR3 CD14 CD209 CD22 CD300A CD302 CD36 CD5L CD74 CD79A CD79B CD82 CDC20 CDCA4 CDH2 CDKN2D CELF2 CEMIP CEMIP2 CEP83 CERKL CES1 CFAP100 CFAP157 CFAP61 CFAP91 CFB CFP CH25H CHRDL1 CHRNA4 CHRNA7 CIB2 CIPC CLCF1 CLDN15 CLEC1A CLEC3B CLIC6 CLMN CLSTN2 CLSTN3 CMPK2 CNNM1 COL15A1 COL25A1 COL8A1 COL9A2 COLGALT2 COQ8A CPQ CPT1A CPXM2 CRACD CRLF1 CRMP1 CROCC2 CRY2 CRYM CSF2RA CSRNP2 CSRP2 CTCFL CTDSP2 CTH CTNNBL1 CTSK CTSW CUBN CYB561 CYGB CYP1A1 DCAF16 DCDC2C DCLK3 DCSTAMP DCT DENND5B DERL3 DHTKD1 DHX58 DLG1 DLG2 DLL4 DLX4 DMRT2 DNAH9 DNAJB5 DNHD1 DOC2B DOK5 DPEP1 DPH5 DRC11L DROSHA DSCAM DYDC1 DZIP1L E2F5 ECHDC1 EGFLAM EIF4G3 ELMOD2 ELOVL5 ELOVL6 EMB EMP2 ENPP2 ERAP1 ETV4 ETV5 EXOC3L4 F2RL3 F5 FA2H FABP3 FABP4 FADS1 FAM107A FAM163A FAM180A FAM20A FAM217B FAM50B FAT3 FBN1 FBXO32 FBXO41 FCER1A FCER2 FCGR2B FCGR3A FCN2 FCRLA FDX1 FGF10 FGF2 FGL2 FILIP1 FKBP5 FMNL3 FMO3 FN1 FNDC5 FOLR1 FOXP2 FREM2 FRMD7 FRRS1L FRS2 FSIP2 FST FSTL3 FUCA2 GALNT5 GASK1B GCAT GCDH GCNT4 GFPT2 GFRA2 GGT5 GIPR GJA1 GJA4 GJC2 GLI1 GLIS3 GLTPD2 GLYATL2 GM2A GMFG GNA14 GNG4 GOLGA3 GON4L GPAT3 GPC3 GPC6 GPIHBP1 GPR161 GPR65 GPRC5A GPRC5C GPRIN3 GPX1 GRAMD2A GRIA1 GRIA3 GRIK2 GRIK3 GRIK5 GSTM3 GTF2A1L GXYLT2 GZMB HAAO HACD4 HAL HAS1 HERC5 HERC6 HEY2 HGF HIC2 HILPDA HMGB2 HS3ST2 HS6ST3 HSDL2 HSPA12A ICAM3 IFI44 IFI44L IFI6 IGF2 IGFBP5 IGSF10 IGSF8 IGSF9B IKZF1 IL12RB1 IL17RD IL17REL IL18R1 IL1R2 IL3RA IMPG2 INHBE IRF4 ISLR2 ISYNA1 ITGA8 ITGAM ITIH2 IVD IVNS1ABP JAG2 KANSL1L KCNC1 KCNC2 KCNE4 KCNIP3 KCNJ6 KCNK1 KCNMB1 KCNN3 KCNT1 KIAA0408 KIAA1549 KIAA1549L KIF16B KIF3B KLF11 KLF12 KLHL31 KLRD1 KRT15 KY L1CAM LAMA1 LAMA5 LAMB4 LAMC3 LAYN LEP LEPR LGALS9 LIG4 LIMCH1 LIPI LIPT2 LMBRD2 LOXHD1 LPAR2 LPL LRG1 LRP1B LRRC15 LRRC49 LRRC8A LRRN3 LSAMP LY86 LZTS1 MALL MAP1A MAP2K6 MAP4K1 MAP6 MAPK12 MARCKSL1 MARCO MAT1A MATCAP1 MATN4 MCCC1 MCCC2 MCHR1 MCM5 ME1 MED12L MEDAG METTL14 MEX3A MGME1 MGMT MICAL2 MLEC MME MMUT MOGAT2 MORC2 MOXD1 MPC1 MPEG1 MPND MPPED2 MRAS MRC1 MRPL47 MSANTD2 MSC MSH5 MSMB MSRB2 MT1A MTHFD1L MTMR4 MUC13 MYL4 MYL6B MYO10 MZB1 NADK2 NDRG4 NEDD4L NEIL2 NEURL1 NFIA NFXL1 NGFR NKD2 NOD1 NOS3 NOX4 NPHS1 NPW NQO2 NRROS NRXN1 NUAK1 OAS2 OLFM2 OLR1 OPCML OPHN1 OTOS OXCT1 OXTR P2RX1 P2RX3 P4HA1 PAICS PANX2 PAQR7 PARP11 PCK2 PCP4 PCSK9 PCYT1B PDE10A PDE2A PDE9A PDK4 PDP2 PDXK PER1 PGBD5 PGM5 PHC3 PHETA1 PHGDH PHLDB2 PHLPP2 PHTF2 PIGR PIK3R5 PILRA PITRM1 PKD2 PKD2L1 PKNOX1 PLA2G12A PLA2G5 PLAC9 PLD4 PLEKHA8 PLEKHD1 PLEKHG4B PLIN2 PLK1 PLOD2 PLPP2 PLS1 PLSCR4 PLVAP PNPLA3 PODNL1 PON3 POSTN POU2AF1 PPEF2 PPM1H PPM1K PPP1R3G PPP4R4 PRG4 PRKG2 PRR16 PRR5L PRXL2A PTGES PTGS1 PTPRCAP PTPRD PTPRN2 PTPRO PTPRR PTTG1 PXMP2 R3HDML RAB15 RABEPK RAC2 RAD9A RASGRP2 RASL11B RASSF2 RBM15B RBP5 RBP7 RDH10 RDH13 RDH5 RFTN2 RGS5 RHOBTB1 RHOH RIGI RIMS1 RIMS2 RND2 RNF128 RNF145 RNF150 RNF24 ROBO1 ROBO2 RPS3 RRAGD RSAD2 RSPH9 RTN4R RTP4 RUBCN RUBCNL RUNX1T1 RXFP1 RYR2 SAMD5 SASH1 SATB2 SCARA5 SCARB1 SCD SCNN1D SCP2D1 SCRN1 SECTM1 SELL SEMA3C SEMA3G SEMA5A SEMA5B SESN3 SETD4 SFTPA1 SFXN3 SH3PXD2A SHC2 SHISA3 SIGLEC15 SIM2 SIPA1L1 SIX4 SLA SLC16A10 SLC16A2 SLC25A20 SLC25A27 SLC25A29 SLC27A3 SLC27A6 SLC2A4 SLC35F1 SLC38A5 SLC40A1 SLC6A17 SLC6A9 SLC7A10 SLC7A5 SLC9A9 SLCO5A1 SLITRK3 SLPI SLX4 SMAD3 SMAGP SMARCA2 SNCAIP SNCG SNX19 SP5 SPACA1 SPECC1 SPG21 SPIC SPIN4 SPOCK1 SPOCK2 SPP1 SPX SREBF1 SRGN SSC4D ST6GAL2 ST6GALNAC2 ST6GALNAC4 ST8SIA2 STAB2 STARD9 STK17B STON1 STRIP2 STXBP5L STYXL1 SYCP2 SYNE1 SYNGR2 SYTL2 SYTL5 SYVN1 TACR3 TANC1 TANC2 TBC1D5 TBX4 TCEAL7 TCF4 TCP11L1 TDRD12 TDRD9 TENM3 TGFB3 TGM3 THAP2 THOC5 THRSP TIA1 TIAM2 TIMP3 TLR5 TM4SF19 TMEM100 TMEM132B TMEM144 TMEM176A TMEM200A TMEM225B TMEM255A TMEM263 TMEM35B TMEM38A TMX4 TNF TNFRSF11B TNFRSF13C TOR2A TP53INP1 TPRN TRABD2A TRAM1L1 TRIL TSPAN2 TSPO TSSK6 TTC23 TTC28 TTLL12 TTPA TUBB4A TULP1 TVP23A TXNIP UCP2 UNC13D USHBP1 USP18 UST VASH2 VASN VAT1L VCAN VEGFC VTCN1 VWCE WDR83 WHRN WNT2 WWTR1 XG XKR4 XKR8 XXYLT1 YBX2 YPEL1 ZBP1 ZBTB16 ZBTB40 ZBTB5 ZC3H6 ZDHHC14 ZEB1 ZFHX2 ZFP90 ZNF248 ZNF317 ZNF333 ZNF385D ZNF404 ZNF425 ZNF521 ZNF529 ZNF605 ZNF608 ZNF827 ZNFX1 ZSCAN20
